Paper: PMC8629385 (part 2 of 2)
Gene lists read by software from the paper's tables and supplementary files (Rummagene). Names were converted to human gene symbols, whatever the organism studied; row order is not kept.

Column: pgen.1009910.s023.xlsx-S7_Table-Unnamed_3
Caption: lincRNA-miRNA-mRNA interactions according to the common miRNA target sites for both lincRNA and mRNAs (**S7 Table**)  LncRNA-miRNA-mRNA interactions in the ceRNA networks.(XLSX)  Click here for additional data file
Genes (1915): AAMP, AARS2, ABCA2, ABCA6, ABCC1, ABHD12, ABHD13, ABHD17A, ABL1, ABLIM1, ABLIM2, ABR, ABRA, ABRAXAS2, ABT1, ACADS, ACAP2, ACAP3, ACER1, ACIN1, ACKR1, ACO2, ACP2, ACSM5, ACSS2, ACTA1, ACTN3, ACTN4, ACTR3, ACVRL1, ACY1, ADAM10, ADAM12, ADAM17, ADAM23, ADAMTS2, ADAMTSL4, ADCY3, ADCY8, ADGRF1, ADGRG1, ADGRG5, ADGRL4, ADHFE1, ADPGK, ADRA1A, ADRA2B, ADSS1, ADSS2, AFAP1, AFF1, AGBL2, AGL, AHCYL1, AHNAK2, AIFM1, AIG1, AK1, AK3, AKAP10, AKAP8, AKIP1, AKR1C2, AKT3, ALDH4A1, ALDOA, ALG1, ALG14, ALKBH2, ALKBH4, ALKBH5, ALKBH7, ALPK2, AMER1, AMMECR1L, AMOT, AMPD2, ANAPC15, ANK1, ANKFY1, ANKRD13A, ANKRD13B, ANKRD16, ANKRD27, ANKRD33B, ANKRD34A, ANKRD35, ANKRD37, ANKRD39, ANKRD54, ANKS1A, ANKZF1, ANO1, ANTXR2, ANXA9, AP1G1, AP1G2, AP1M1, AP1S1, AP2A2, AP2M1, AP3M1, AP3S2, APBB1, APH1B, APLNR, APMAP, APOBEC3B, APOM, APP, AQP1, AQP7, ARF3, ARFGEF2, ARFIP1, ARHGAP1, ARHGAP12, ARHGAP26, ARHGAP29, ARHGAP32, ARHGAP6, ARHGEF7, ARIH2, ARL3, ARL6IP5, ARMC1, ARMC9, ARPC3, ARPC5, ARPIN, ARRB1, ARRB2, ARRDC1, ARRDC4, ARSA, ARSB, ART4, ASAP1, ASAP3, ASB10, ASB11, ASB16, ASB2, ASB5, ASB6, ASB7, ASPN, ATF4, ATF7, ATF7IP, ATG13, ATG4D, ATG7, ATG9A, ATL3, ATOSA, ATP11A, ATP13A1, ATP1A1, ATP1A4, ATP1B1, ATP2A1, ATP2B2, ATP5F1B, ATP5F1C, ATP5MC1, ATP6V0D1, ATP6V1B2, ATP6V1D, ATP6V1G1, ATRN, ATXN1, B3GALT1, B4GALT1, B4GALT3, B4GALT5, B4GALT7, B9D2, BAG4, BAK1, BAZ2A, BBS10, BCAT2, BCKDHA, BCKDK, BCL6, BCL7A, BCR, BCS1L, BEST1, BFAR, BHLHE40, BHLHE41, BICD2, BIN1, BMF, BMP1, BMPER, BMPR1B, BMS1, BOD1L1, BOLA3, BPGM, BPTF, BRCC3, BRD3, BRD9, BRF1, BRF2, BRPF3, BSCL2, BSDC1, BTBD1, BTBD6, BTC, BZW1, C11orf58, C12orf43, C14orf119, C17orf58, C19orf44, C1GALT1, C1QL3, C1orf122, C1orf21, C21orf91, C2CD2, C2CD5, C2orf68, C3orf18, C3orf38, C4BPA, C5orf15, C6orf89, CA14, CA3, CA5A, CAB39, CACHD1, CACNA1H, CACNG1, CALCOCO2, CALU, CAMK2A, CAMK2B, CAMK2G, CAMKK2, CAMSAP1, CAMTA2, CANX, CAPN10, CAPN5, CAPNS1, CARD10, CARD9, CARM1, CARNS1, CASC3, CASD1, CASQ1, CAT, CATSPER2, CAVIN4, CBFA2T2, CBLB, CBLN3, CBX6, CC2D1A, CCDC120, CCDC134, CCDC14, CCDC22, CCDC32, CCDC47, CCDC50, CCDC51, CCDC60, CCDC62, CCDC77, CCDC82, CCDC93, CCDC9B, CCL8, CCM2L, CCND2, CCND3, CCNL2, CCNT1, CCSAP, CD200, CD276, CD2BP2, CD36, CD74, CD82, CDC25A, CDC25B, CDC34, CDC37L1, CDC42BPA, CDC42BPB, CDC45, CDC5L, CDC7, CDH15, CDH22, CDK12, CDK14, CDK20, CDK5, CDK5RAP1, CDR2L, CEACAM1, CELF1, CENPQ, CEP112, CEP131, CEP162, CEP250, CEP43, CEP63, CEP89, CERK, CES1, CFAP418, CFAP46, CHCHD3, CHCHD7, CHD1L, CHFR, CHIC2, CHID1, CHML, CHP2, CHST3, CHURC1, CIBAR1, CIPC, CKM, CKMT2, CLCC1, CLCN7, CLDN7, CLEC16A, CLEC2D, CLIC2, CLIC5, CLIP1, CLIP4, CLK2, CLN3, CLSPN, CLSTN1, CMBL, CMTR1, CMYA5, CNKSR1, CNNM3, CNNM4, CNOT7, CNPY4, CNTNAP1, COA4, COASY, COG4, COG6, COG8, COL4A2, COL6A1, COL6A3, COLGALT1, COMMD2, COMMD8, COPB2, COPS4, COPZ1, COQ10A, COQ9, CORO1B, CORO1C, CORO2B, COX5A, COX7A1, CPNE2, CRADD, CRAT, CRBN, CRCP, CREB1, CREB3L2, CREB3L3, CREB5, CRHR2, CRIP2, CRLF3, CRNKL1, CS, CSNK1D, CSNK1E, CSNK1G1, CSNK2A2, CST3, CSTF2, CTNNBIP1, CTSH, CUEDC2, CUL4A, CUL5, CX3CR1, CXCL2, CXXC1, CXorf38, CYB5B, CYB5R5, CYBC1, CYP21A2, CYS1, CYTH1, DAAM1, DAB2, DAZAP1, DBF4B, DBNDD2, DCAF1, DCAF11, DCAF15, DCAF6, DCAF7, DCTN1, DCUN1D2, DDX24, DDX39A, DDX39B, DDX5, DDX52, DECR1, DENND2A, DENND4B, DENND6B, DEPDC1B, DEPDC5, DERL1, DERL2, DERPC, DES, DEUP1, DGKA, DGKG, DHDDS, DHRS1, DHRS4, DHRS7C, DHX15, DHX34, DHX38, DHX9, DIDO1, DIP2A, DIS3, DKC1, DLAT, DLL1, DLST, DMAC2, DMAP1, DMWD, DNAAF9, DNAJB12, DNAJB5, DNAJC12, DNAJC17, DNAJC18, DNAJC27, DNAJC8, DNASE1, DNASE1L1, DNM2, DNMBP, DNMT3B, DOCK11, DOCK8, DOLPP1, DPF1, DPF3, DPH6, DRG1, DRG2, DTNA, DTX3L, DTX4, DUSP16, DUSP26, DUSP3, DUSP6, DVL3, DYNC1H1, DYNC2I1, DYNLT1, DYRK1B, DZANK1, DZIP1L, DZIP3, EARS2, EBF2, EBNA1BP2, ECSIT, EDA, EDF1, EEF1A2, EEIG1, EEPD1, EFCAB5, EFS, EGF, EGLN1, EHD4, EHHADH, EIF1, EIF1AD, EIF2B5, EIF3D, EIF3L, EIF6, ELAVL1, ELOVL1, EMC1, EMP3, ENDOD1, ENO2, ENO3, ENPP2, ENPP4, ENTPD5, EPB41L5, EPC1, EPHB3, EPM2AIP1, ERAP2, ERC1, ERCC3, ERCC8, ERMP1, ERO1A, ESF1, ESR1, ESRRB, ETFA, ETFDH, ETV5, EVC, EXD2, EXD3, EXOC2, EXOSC10, EXOSC4, EXOSC9, EYA3, FADD, FAF2, FAM117A, FAM131C, FAM13B, FAM161A, FAM193B, FAM222B, FAM32A, FAM3A, FAM3C, FAM78A, FAM81A, FANCC, FANCE, FAP, FAS, FAXDC2, FBXL12, FBXL2, FBXO17, FBXO3, FBXO30, FBXO31, FBXO40, FBXO46, FCGR1A, FCHSD1, FCHSD2, FDXR, FECH, FEZ2, FFAR2, FGF18, FGFR1, FGFR4, FHIP1A, FHL5, FICD, FKBP2, FLRT2, FMO2, FMOD, FN3K, FNBP1L, FNDC3A, FNIP2, FOXK1, FOXRED1, FRZB, FSTL1, FUNDC2, FUS, FXR2, FXYD1, FYCO1, FZD4, GAB3, GALNT10, GALNT2, GALNT5, GANAB, GANC, GAPDH, GAS2, GAS7, GATA2, GATA3, GATAD2B, GBA1, GBA2, GBGT1, GCA, GCH1, GEMIN5, GFOD1, GFPT2, GFRA2, GFUS, GHSR, GID8, GIPC1, GIT2, GLE1, GLIS2, GLO1, GMEB1, GMPR, GMPR2, GNAI1, GNAI3, GNB5, GNS, GOLGA2, GOLGA7B, GOSR2, GPA33, GPATCH2, GPATCH2L, GPD1, GPD2, GPI, GPR107, GPR156, GPR17, GPR37L1, GPRC5B, GPRC6A, GPS1, GPSM2, GRAMD1B, GRAMD2A, GRIPAP1, GRK5, GSDMD, GSKIP, GSPT2, GSTZ1, GTF2A2, GTF2F1, GTF2H3, GTF2IRD1, GTPBP8, GUCD1, GVQW3, GYG2, GYS1, H3-3B, HABP2, HACD1, HAUS7, HAUS8, HBEGF, HCN2, HDAC5, HDGFL3, HEATR5B, HEMK1, HERPUD1, HES1, HGSNAT, HHATL, HIBADH, HIPK1, HJV, HLF, HMCES, HMG20A, HMGB1, HMGN2, HNRNPH1, HNRNPLL, HNRNPU, HOGA1, HOMER2, HOXD8, HPF1, HPGD, HRC, HS1BP3, HS3ST6, HSD17B1, HSPA12B, HUS1, ICOSLG, IDE, IDH2, IDH3A, IDUA, IER5, IFIH1, IFNGR2, IFT122, IFT52, IGBP1, IGDCC4, IGF1R, IGF2R, IGSF1, IGSF6, IGSF8, IK, IKBKB, IKBKG, IL10RB, IL17RB, IL27RA, IL2RA, ILDR2, ILK, IMPDH1, ING1, ING5, INKA2, INO80, INO80C, INPP5D, INPP5K, INTS11, INTS3, INVS, IP6K1, IP6K2, IP6K3, IPO13, IQCE, IQGAP3, IRGQ, ISG20L2, ITFG2, ITGA10, ITGAV, ITGB5, ITIH4, JAG1, JMJD6, JPH1, JSRP1, KANSL3, KAT14, KAT2B, KATNAL1, KATNB1, KATNIP, KAZALD1, KBTBD12, KBTBD13, KBTBD7, KCNAB3, KCND1, KCNJ2, KCNQ5, KCNT1, KDM2B, KDM5A, KDM7A, KDSR, KEAP1, KHDC4, KHNYN, KIAA0586, KIAA0930, KIAA1143, KIAA1614, KIF26A, KIF3A, KIF7, KLF15, KLF7, KLF9, KLHDC2, KLHDC4, KLHL11, KLHL18, KLHL21, KLHL24, KLHL31, KLHL33, KLHL5, KMT2E, KPNA1, KPNA3, KRI1, KRTCAP3, KXD1, KYAT3, LAMC1, LANCL2, LAPTM4A, LASP1, LATS2, LCN2, LDB1, LDB3, LDHA, LDHD, LDLRAD3, LDLRAP1, LEF1, LEMD2, LENG1, LETM2, LGALS8, LGALSL, LHFPL2, LIF, LIMD2, LIMK1, LIMS1, LIPA, LIX1L, LMNA, LMNB2, LMO7, LPAR1, LPIN2, LPL, LRCH1, LRCH3, LRCH4, LRIG2, LRP10, LRP11, LRP5, LRRC14, LRRC2, LRRC20, LRRC39, LRRC8A, LSMEM1, LTAP1, LTBP2, LTBR, LUC7L, LUC7L3, LYPLA2, M6PR, MAD2L1BP, MAF, MAN1B1, MAN1C1, MANF, MANSC4, MAP3K20, MAP3K21, MAP4K5, MAP6D1, MAP7D3, MAPK12, MAPK13, MAPRE1, MAPT, MAU2, MBD1, MBD4, MBNL1, MBOAT2, MBP, MCAT, MCL1, MCM8, MCMBP, MCRIP2, MDH2, MDM4, MEAF6, MEAK7, MED16, MED24, MED26, MED31, MEF2B, MEGF8, MEMO1, MEN1, MEPCE, MESP1, METTL13, MFAP5, MFHAS1, MFN2, MGAT1, MGAT5, MGLL, MGRN1, MICAL1, MIEF1, MIEF2, MIGA1, MIIP, MILR1, MIMS1, MIMS2, MIS18BP1, MITF, MKNK1, MKRN1, MLIP, MLKL, MLLT1, MLLT10, MLST8, MLXIP, MMP2, MMUT, MNDA, MON1A, MOSPD3, MPHOSPH8, MPIG6B, MPND, MPP2, MRAP2, MRC2, MRPS10, MRPS11, MRPS25, MRRF, MRTO4, MS4A2, MSANTD4, MSH6, MSRB3, MTA2, MTFR1, MTHFD1, MTHFR, MTHFSD, MTIF2, MTIF3, MTMR14, MTRR, MTSS1, MTSS2, MTUS1, MUTYH, MXD1, MYADM, MYADML2, MYDGF, MYH11, MYH7, MYL1, MYLK, MYLK2, MYO18B, MYOF, MYOM2, MYORG, MYOZ1, MYOZ3, MYPN, N4BP2L1, N4BP3, NAB2, NACC2, NAGK, NALCN, NAMPT, NANS, NAP1L4, NAPB, NARF, NAT9, NAV2, NBL1, NBN, NCAPG2, NCKAP5L, NCSTN, NDE1, NDFIP1, NDOR1, NDUFA5, NDUFA9, NDUFB11, NDUFS1, NDUFS3, NDUFS7, NDUFS8, NDUFV1, NDUFV2, NEB, NECAP1, NECAP2, NELFB, NELFCD, NEMP2, NENF, NEURL2, NFATC2, NFATC3, NFE2L3, NFIB, NFIX, NFS1, NFU1, NFXL1, NFYA, NGF, NHEJ1, NIBAN2, NIF3L1, NINJ1, NIPSNAP2, NIT2, NKAPD1, NLRC5, NMNAT3, NMRK2, NNT, NOB1, NOC4L, NOL12, NOL4L, NOL9, NOM1, NPC2, NPNT, NPR2, NR1D2, NR2C1, NRAP, NRAS, NRBP2, NRCAM, NRDE2, NRK, NSMAF, NSMCE4A, NTMT2, NTRK2, NUCB1, NUDT14, NUDT16, NUDT16L1, NUP188, NUP205, NUP214, NUP58, OAT, OCLN, OGDH, OGFOD2, OGFOD3, OGN, OLFML2A, OMA1, OMD, OPHN1, ORC4, OSGIN1, OTUD5, OXCT1, OXTR, P2RX5, P2RX6, P2RX7, P2RY1, P3H1, PABPN1, PACC1, PAG1, PALB2, PALM3, PAN2, PANK2, PAQR3, PAQR4, PARL, PARN, PARP16, PARP3, PARS2, PBX2, PCDH1, PCDH12, PCDHGA4, PCMT1, PCMTD1, PCNX4, PCSK7, PCYOX1, PDCD1LG2, PDCD6, PDE1C, PDE4A, PDE4C, PDE4DIP, PDE6D, PDE9A, PDHA1, PDHB, PDIA4, PDK2, PDLIM3, PDLIM5, PDLIM7, PDP1, PDPK1, PDZD11, PDZD9, PDZRN4, PEDS1, PEG10, PERM1, PEX10, PEX11G, PEX5, PFKFB1, PFKFB3, PFKM, PFKP, PGAM2, PGAM5, PGAP2, PGAP3, PGK1, PGLS, PGM1, PGP, PGPEP1, PHETA1, PHETA2, PHF1, PHF12, PHF13, PHF14, PHF2, PHF20, PHKA1, PHKA2, PHKB, PHKG1, PHOSPHO1, PHRF1, PHTF1, PHYH, PI4K2A, PIAS2, PIAS4, PIGO, PIGT, PIGY, PIK3C3, PINK1, PIP4P1, PIP5K1B, PITPNM3, PKD2, PKM, PLA2G10, PLA2G4B, PLAAT1, PLAGL2, PLBD1, PLCE1, PLD1, PLD3, PLEKHF1, PLEKHG3, PLEKHG5, PLEKHH2, PLEKHO2, PLIN3, PLIN4, PLPP7, PLPPR2, PLPPR3, PLVAP, PLXNA1, PMEPA1, PNKD, PNPO, POGLUT1, POLD4, POLH, POLR1E, POLR2G, POLR2H, POLR3A, POMGNT1, POMT2, POP4, POT1, PPCS, PPFIA3, PPIC, PPIL2, PPL, PPM1A, PPM1J, PPP1R11, PPP1R14C, PPP1R2, PPP1R21, PPP1R27, PPP1R3B, PPP1R3E, PPP1R3G, PPP1R8, PPP1R9A, PPP2CA, PPP2R3A, PPP2R3B, PPP2R5A, PPP2R5C, PPT1, PPTC7, PRAM1, PRELID1, PRELID2, PRKAA2, PRKAB2, PRKAG3, PRKCE, PRKCQ, PRMT2, PRND, PRP4K, PRPF18, PRPF39, PRPSAP1, PRR14L, PRR33, PSD2, PSEN1, PSEN2, PSKH1, PSMA7, PSMC3, PSMD9, PSMG3, PTDSS2, PTER, PTGER2, PTGES3L, PTGFRN, PTGR3, PTP4A2, PTP4A3, PTPN1, PTPN9, PTPRA, PUM3, PWP2, PWWP2A, PXYLP1, PYGM, PYM1, QRICH1, R3HCC1, RAB10, RAB22A, RAB32, RAB40C, RAB5C, RAB8A, RABIF, RABL2B, RAD23A, RAE1, RAF1, RALGAPA2, RANBP1, RAP1B, RAP2B, RAPGEFL1, RASA1, RASA3, RASA4B, RASAL2, RASGRF2, RASGRP2, RASSF1, RASSF4, RB1CC1, RBBP5, RBBP7, RBBP9, RBFOX1, RBFOX2, RBKS, RBM14, RBM19, RBM22, RBM23, RBM25, RBM26, RBM38, RBM39, RBMS2, RBPMS, RC3H2, RCBTB1, RCE1, RCHY1, RCOR2, RCSD1, RCVRN, REC114, RELA, REST, REX1BD, REXO1, REXO4, REXO5, RFC1, RFT1, RFXANK, RGP1, RGS10, RHBDD2, RHOA, RHOQ, RHOU, RIC8A, RIDA, RIMKLB, RIMOC1, RIN2, RIOK1, RIOX1, RIPK3, RIT1, RITA1, RMDN1, RMDN3, RMND5A, RMND5B, RNF114, RNF14, RNF144A, RNF144B, RNF157, RNF169, RNF34, RNF41, RNPS1, ROCK1, RORA, RPAP1, RPL10, RPL13A, RPL18A, RPL3, RPL6, RPL8, RPLP0, RPP40, RPS11, RPS24, RPS25, RPS5, RPS6KB2, RRM2B, RRP1B, RRP8, RSPH4A, RTKN, RTL5, RTN2, RTN4RL1, RTP4, RUNX1T1, RUSF1, RWDD2A, RWDD3, RXRB, S100A10, S100A12, S100PBP, SAAL1, SACM1L, SAFB, SAMD13, SAMD9, SAR1B, SBK2, SCAMP5, SCAPER, SCARF2, SCLT1, SCML2, SCN1B, SCN4A, SCNM1, SCRN3, SDC2, SDHB, SDHC, SEC16A, SEC61G, SEC63, SECISBP2, SEMA4D, SEMA6C, SENP3, SEPTIN2, SEPTIN4, SEPTIN6, SERHL2, SERINC3, SERPING1, SERTAD1, SETD1A, SF3A3, SF3B1, SF3B2, SFXN1, SFXN2, SGCA, SGCD, SH3BGR, SH3PXD2B, SH3RF3, SHISA4, SIGMAR1, SLC12A4, SLC12A6, SLC16A10, SLC16A13, SLC16A2, SLC16A3, SLC16A5, SLC17A5, SLC22A16, SLC22A3, SLC22A8, SLC23A2, SLC25A11, SLC25A25, SLC25A26, SLC25A27, SLC25A36, SLC25A38, SLC25A4, SLC25A45, SLC25A46, SLC26A6, SLC29A1, SLC29A2, SLC2A12, SLC2A4, SLC30A1, SLC30A6, SLC33A1, SLC35A2, SLC35A5, SLC35B3, SLC35C1, SLC35D1, SLC35E2B, SLC35H1, SLC37A2, SLC38A3, SLC39A1, SLC39A14, SLC39A9, SLC41A1, SLC43A2, SLC43A3, SLC49A4, SLC4A2, SLC5A10, SLC5A8, SLC67A2, SLC6A1, SLC6A17, SLC6A8, SLC71A2, SLC7A2, SLC7A6OS, SLC7A8, SLC9A2, SLU7, SMAD3, SMAD5, SMAP1, SMAP2, SMARCC2, SMARCD1, SMARCE1, SMCO1, SMG6, SMG9, SMOX, SMPD2, SMPD4, SMPDL3B, SMPX, SMURF1, SMURF2, SNAPC4, SNAPIN, SNTB1, SNX12, SNX15, SNX4, SOD2, SON, SORT1, SPARC, SPATA13, SPCS2, SPOCK2, SPRING1, SPRTN, SPRY4, SPRYD3, SPSB2, SPTLC1, SRFBP1, SRGAP2, SRP19, SRSF10, SRSF4, SRSF5, SRSF6, SS18L1, SSH1, SSPN, SSR1, ST3GAL5, ST6GALNAC2, ST7, ST8SIA5, STAB1, STAM2, STARD10, STARD3, STAT5B, STAU2, STEAP3, STEAP4, STIM1, STK17A, STK35, STK38L, STK40, STRADB, STT3A, STX18, STX6, STXBP1, STXBP3, SUCLG1, SUDS3, SUGP2, SUMF2, SUPT3H, SUPT4H1, SUSD6, SWI5, SYN1, SYNPO2, SYPL1, SYPL2, SYT11, SZT2, TAB1, TAF15, TAF1B, TAF6L, TAGLN, TAGLN2, TAOK2, TATDN2, TBC1D13, TBC1D20, TBC1D2B, TBC1D31, TBC1D9, TBCK, TBL2, TBX3, TCAP, TCEANC2, TCF7L2, TCHP, TCOF1, TCP11L2, TCTA, TCTN1, TECR, TENT5A, TERF2, TEX30, TFAP4, TFE3, TGFB1, TGFBR2, TGFBR3, TGIF2, TGIF2-RAB5IF, TGM2, THAP6, THBS3, THEMIS2, THNSL2, THRB, THUMPD2, THUMPD3, THY1, TIA1, TIGAR, TIMM21, TINF2, TIPIN, TJAP1, TK2, TLCD1, TLNRD1, TLR6, TM2D1, TMC6, TMC8, TMCC3, TMEM106C, TMEM126A, TMEM129, TMEM138, TMEM143, TMEM150C, TMEM164, TMEM175, TMEM184A, TMEM184B, TMEM185B, TMEM198, TMEM214, TMEM232, TMEM265, TMEM278, TMEM37, TMEM38A, TMEM38B, TMEM41B, TMEM42, TMEM52, TMEM59, TMEM87B, TMEM8B, TMEM9B, TMOD4, TMUB2, TMX2, TNFAIP1, TNFRSF17, TNFRSF1A, TNFSF12, TNFSF15, TNNC2, TNNI2, TNNT3, TNRC6A, TNRC6B, TNRC6C, TOB1, TOP1MT, TOX, TP53I11, TP53INP1, TPCN1, TPM1, TPM2, TPST1, TRABD, TRAF5, TRAF6, TRAIP, TRAK1, TRAM2, TRAPPC11, TRIM4, TRIM41, TRIM44, TRIM52, TRIM54, TRIM63, TRIM7, TRIOBP, TRIP10, TRIP13, TRIQK, TRIT1, TRMT10B, TRMT112, TRMT2B, TSC2, TSC22D4, TSEN2, TSGA10, TSNARE1, TSPAN11, TSPAN32, TSPYL2, TSSK4, TST, TSTD2, TTC13, TTC19, TTC23, TTC3, TTC31, TTC9, TTLL11, TTLL12, TUBB6, TUBG1, TVP23B, TXLNA, TXLNB, TXNRD2, TYSND1, U2AF1L4, U2SURP, UAP1L1, UBE2B, UBE2G2, UBE2M, UBE2Q1, UBE2QL1, UBE2R2, UBE2Z, UBL3, UBR7, UBXN2B, UCK1, UFC1, UGCG, UQCC1, UQCRC1, UQCRC2, UQCRFS1, USF2, USP12, USP13, USP2, USP25, USP3, USP37, USP39, USP40, USP48, USP8, USPL1, UTP14A, UTP18, UTP6, VAMP5, VAPA, VASH1, VCF1, VDAC1, VEGFA, VHL, VIPAS39, VIPR2, VKORC1, VMA12, VMAC, VPS16, VPS18, VPS25, VPS26B, VPS26C, VPS35, VPS35L, VPS36, VPS37B, VPS39, VPS4A, VPS52, VPS53, VSIG10, VWA1, VWA7, WASF2, WBP2, WDR1, WDR12, WDR20, WDR35, WDR64, WDR75, WDR83, WDSUB1, WDTC1, WIPF1, WIPF2, WIZ, WRAP73, WWC2, WWC3, WWP1, XBP1, XIRP2, XKR8, XPC, XPNPEP1, XPNPEP2, XPR1, XRCC1, XRRA1, XYLT2, YBX3, YIPF2, YIPF3, YJU2, YTHDF1, YTHDF2, YWHAG, YY1, ZBTB14, ZBTB26, ZBTB43, ZBTB46, ZBTB49, ZBTB5, ZBTB7B, ZDHHC15, ZDHHC24, ZDHHC3, ZDHHC5, ZDHHC8, ZFAND5, ZFP2, ZFP36L2, ZFP90, ZFR, ZFYVE19, ZFYVE21, ZGPAT, ZKSCAN1, ZKSCAN2, ZNF12, ZNF174, ZNF197, ZNF202, ZNF207, ZNF248, ZNF274, ZNF275, ZNF276, ZNF280C, ZNF282, ZNF3, ZNF319, ZNF346, ZNF362, ZNF394, ZNF397, ZNF41, ZNF410, ZNF449, ZNF483, ZNF484, ZNF510, ZNF512B, ZNF513, ZNF641, ZNF689, ZNF691, ZNF74, ZNF740, ZNF764, ZNF768, ZNF775, ZNF782, ZNF786, ZNF793, ZNF827, ZNF862, ZNRF3, ZSWIM3, ZSWIM4, ZSWIM7

Column: pgen.1009910.s021.xlsx-S5_Table-Unnamed_1
Caption: 408 genes were predominantly expressed in fetal, neonatal, and adult muscles (Fig 1D and **S5 Table**)  Phase-specifically expressed genes during skeletal muscle development.(XLSX)  Click here for additional data file
Genes (1103): ABHD2, ABHD4, ABLIM3, ABRACL, ACAT2, ACBD5, ACBD7, ACHE, ACOT4, ACOT7, ACTN3, ADAM11, ADAM8, ADAMTS18, ADAMTS7, ADCY1, ADCYAP1, ADGRB2, ADGRB3, AFF2, AFMID, AFP, AGL, AGPAT4, AGT, AGXT, AHSG, AJAP1, ALDH18A1, ALDH2, ALX4, ANGPTL4, ANGPTL6, ANKDD1B, ANKH, ANKLE1, ANKRD2, ANKRD28, ANO3, ANO5, APBA2, APLNR, APLP1, APPL1, AQP3, AR, ARC, ARHGAP11A, ARHGAP28, ARHGAP9, ARID3A, ARL4A, ARMC12, ARMH1, ARMH4, ARNT2, ARSI, ARSJ, ARSK, ART3, ASB14, ASB2, ASB9, ASF1B, ASIC2, ASIC4, ASTN1, ATF4, ATL2, ATMIN, ATP2B2, B4GALNT4, BATF3, BCKDHB, BCL11A, BCL11B, BCL2L14, BDNF, BEAN1, BEX1, BEX3, BEX5, BHLHE41, BICDL1, BIRC5, BNC1, BPGM, BRI3BP, BRINP1, BRINP3, BRMS1L, BRSK2, BTBD8, BUB1, C10orf105, C17orf67, C1QL3, C1orf198, C20orf96, C2CD4C, C3orf80, C5, C5AR1, C9orf40, CA10, CA2, CA3, CACNA1G, CACNG7, CACNG8, CADM2, CALCR, CALM3, CAMK1G, CAPG, CAPN11, CAPN6, CARNS1, CASR, CATSPER1, CBLN2, CBX2, CCBE1, CCDC148, CCDC197, CCDC3, CCDC40, CCDC89, CCDC91, CCKAR, CCL2, CCL22, CCN4, CCNB1, CCNB3, CCNG1, CCNYL1, CCR2, CCR5, CD209, CD3E, CD6, CDC25C, CDC34, CDC6, CDCA3, CDCA8, CDH11, CDH18, CDH2, CDH20, CDH22, CDH23, CDH8, CDK14, CDK5R1, CDKN2C, CDO1, CELF4, CEND1, CENPA, CENPE, CENPF, CENPT, CEP55, CEP72, CER1, CFAP100, CFAP20DC, CFAP299, CFAP44, CFAP74, CHGA, CHPT1, CHRDL2, CHRM3, CHRNA1, CHRNA4, CHRNA9, CHRND, CHRNG, CHST2, CISH, CIT, CITED1, CKB, CLCA1, CLIP1, CLIP3, CLSTN2, CLSTN3, CMYA5, CNN3, CNNM1, CNR1, CNTN1, CNTN5, CNTN6, COCH, COL18A1, COL22A1, COL23A1, COL25A1, COL26A1, COL27A1, COL2A1, COL8A1, COL8A2, COL9A1, COPS2, CORIN, CORO2A, CORT, CPEB3, CPLANE2, CPNE5, CPS1, CPT1A, CPT1B, CPT2, CPVL, CRABP1, CRABP2, CRMP1, CRTAC1, CRYM, CSDC2, CSDE1, CSTPP1, CTNND2, CUL5, CUX2, CXXC4, CYFIP2, CYP2W1, CYP46A1, CYTIP, CYTL1, DAB1, DACH2, DAPL1, DBP, DCAF10, DCT, DCX, DDB2, DENND1B, DGKB, DGKI, DHCR7, DIAPH1, DIO3, DKK3, DKKL1, DLG2, DLGAP1, DLGAP2, DLGAP5, DLK2, DMC1, DNER, DOC2A, DPP6, DPT, DPYSL4, DPYSL5, DRAXIN, DRC11L, DRD2, DSC2, DUSP9, E2F2, E2F3, E2F7, EAF2, EDIL3, EFNA2, EFNA4, EGF, EGFL6, EIF1AX, EIF4E, ELAVL4, ELFN1, ELL2, ELL3, ELMOD1, ELOVL3, EMC7, EME1, EMID1, EMILIN1, EML1, ENPEP, ENPP6, ENTPD3, ENTREP2, EPHA3, EPHA4, EPHA5, EPHA7, EPHB1, EPHB6, EPS8L2, EPS8L3, ERBB3, ERMAP, ESCO1, ESPL1, ETNK2, ETNPPL, EXO1, EYA2, FAAH, FAAP24, FABP6, FABP7, FADS1, FAM110A, FAM114A2, FAM124B, FAM13A, FAM163B, FAM169A, FAM171A2, FAM186B, FAM78B, FANCD2, FBLN1, FBN2, FBXL17, FBXO22, FBXO40, FBXO45, FETUB, FEZ1, FEZ2, FGD3, FGF10, FGF4, FGF5, FGF8, FHAD1, FIBCD1, FIBIN, FIGN, FNDC5, FOSB, FOXO1, FRMPD1, FRMPD4, FSD1, FZD3, G0S2, GABRA3, GABRE, GABRQ, GADL1, GAL3ST3, GALNT14, GALNT15, GALP, GAP43, GCG, GCKR, GCLM, GFOD1, GFRA1, GFRAL, GID4, GJA5, GJA8, GJD2, GKAP1, GLI3, GLIPR2, GNAL, GNMT, GPC2, GPC6, GPD1, GPR153, GPR162, GPR37, GPR63, GPSM1, GPT2, GREM1, GRIA1, GRIA2, GRID2, GRID2IP, GRIFIN, GRIK1, GRIN2D, GRIN3A, GRIP1, GRK3, GRM7, GRPR, GRXCR2, GSTA4, GSTM3, H2AC6, HAPLN1, HBE1, HBS1L, HBZ, HCLS1, HCN2, HEPH, HEY2, HHIP, HIF1AN, HINT3, HIPK3, HMGCR, HMOX2, HOMER1, HOXA11, HOXB5, HOXC10, HOXC4, HOXC8, HPCA, HPSE2, HS3ST3A1, HS3ST5, HSBP1L1, HSD11B1L, HSDL2, HSF4, HSPA1L, HSPH1, HTATIP2, IGF2BP1, IGF2BP3, IGFBP2, IGSF11, IGSF9, IGSF9B, IL17B, IL17RD, IL6R, ILRUN, INA, INAVA, INS, IRF8, IRS1, IRX6, ISLR2, ISYNA1, ITGA9, ITK, ITM2C, JAKMIP2, JCHAIN, JPH1, JPT1, KAT2B, KBTBD8, KCNAB2, KCNB1, KCNC1, KCNC2, KCNC4, KCND2, KCNE4, KCNE5, KCNG1, KCNH6, KCNIP3, KCNJ4, KCNK1, KCNK12, KCNK2, KCNK3, KCNQ2, KCNQ3, KCNS1, KCNS3, KCNT1, KCNV1, KIAA1549L, KIF12, KIF15, KIF17, KIF18A, KIF20A, KIF24, KIF26B, KIF2C, KIF4A, KIF5C, KIRREL3, KLF11, KLF14, KLHL27, KLHL34, KLHL35, KMO, KPNA1, KPNA2, KPNA4, KPNA5, KREMEN2, KRT15, KRT36, KRT4, KY, LACTB, LAG3, LAMA1, LAMA3, LAMC3, LARGE2, LCLAT1, LDHA, LGI2, LGI3, LIMA1, LIMK1, LIN28B, LIN7B, LIPE, LLGL2, LMO1, LNP1, LONRF1, LPAR2, LPAR3, LRATD1, LRFN1, LRFN2, LRGUK, LRP8, LRRC1, LRRC17, LRRC18, LRRC2, LRRC20, LRRC27, LRRC38, LRRC4B, LRRN1, LRRN2, LRRN3, LRRTM4, LSAMP, LSS, LUZP2, LY6H, LYPD1, MAB21L2, MACROH2A2, MAMDC2, MAOB, MAPK15, MAPK4, MAPK6, MAPK8IP1, MAPRE3, MAPT, MARCKSL1, MASP1, MATCAP1, MATN1, MATN3, MBNL2, MCM10, MCM3, MDFI, MDK, MDM2, ME1, MEGF6, MEIOSIN, MEIS2, MELTF, MEX3A, MFSD2A, MGAT4C, MGAT5B, MICAL2, MID1, MID1IP1, MIMS2, MIS18A, MLC1, MLYCD, MND1, MOXD1, MPL, MPPED1, MPZL2, MRI1, MSC, MSI1, MSS51, MT4, MTFR2, MUSK, MYBL2, MYBPC3, MYCBPAP, MYCL, MYF6, MYH15, MYH8, MYL4, MYO1A, MYOZ2, MYPOP, NAA50, NACC2, NALF1, NAP1L2, NARS2, NCALD, NCAN, NCMAP, NCS1, NDC80, NDFIP2, NDNF, NDP, NDRG4, NDST3, NDST4, NECTIN1, NEDD4, NEFL, NEGR1, NEK2, NEK6, NEK7, NFAM1, NFATC1, NFE2L3, NGFR, NHS, NKAIN2, NKAIN4, NKD1, NKIRAS1, NLGN1, NLGN3, NME4, NME5, NMNAT1, NOG, NOL3, NPM3, NPTXR, NPY, NR4A2, NR5A2, NRG1, NRG2, NRIP3, NRN1, NRSN2, NSG1, NT5C1A, NT5DC2, NT5DC3, NTM, NTMT2, NTNG1, NTRK1, NUDT15, NUDT2, NWD1, NXNL2, NXPH3, OIP5, OLFM2, OPRK1, OPRL1, OPTC, OPTN, ORC1, OSR1, OSTN, OTC, OTUD1, OTULINL, OVGP1, P2RX3, P2RY1, P4HA3, PAFAH1B3, PAIP1, PAK3, PAPPA, PAQR3, PARD6A, PARM1, PC, PCDH10, PCDH18, PCGF5, PCLO, PCM1, PCMTD1, PCP4L1, PCSK1, PCSK9, PCYT1B, PDIK1L, PDK3, PDK4, PDYN, PDZD4, PDZD9, PDZRN3, PENK, PGAP6, PGBD5, PGCKA1, PGM1, PGM2L1, PHEX, PHF24, PHKA1, PHLDA1, PHTF2, PIANP, PIMREG, PIP5KL1, PITX1, PLA2G3, PLA2G4E, PLA2G7, PLAC1, PLB1, PLCB2, PLEK2, PLEKHF2, PLEKHO1, PLIN2, PLIN5, PLK1, PLPP7, PLPPR1, PLPPR4, PLXNA4, PMFBP1, PNPO, POLE, POU2AF1, PPAT, PPEF2, PPM1E, PPM1L, PPP1R14C, PPP1R1A, PPP1R3A, PPP3CB, PRDM6, PRICKLE1, PRICKLE2, PRIM2, PRKAA2, PRKAB2, PRKAG3, PRKAR1B, PRKCA, PRKG2, PROKR2, PRR16, PRR5, PRSS23, PRSS27, PRSS33, PRSS35, PRSS56, PSCA, PTER, PTH, PTK7, PTN, PTPRT, PTPRU, PTS, PYGB, PYGO1, QPRT, RAB25, RAB38, RAB3C, RAB6B, RAI14, RAP1GAP, RAPGEFL1, RASGRP1, RBM41, RBM46, RBP4, RCAN1, RDH12, RELN, RGS14, RGS2, RGS6, RGSL1, RHEBL1, RHOBTB1, RHOD, RHPN1, RIMS1, RIMS2, RIMS3, RIPPLY2, RLN3, RMDN1, RMI2, RMND5A, RNF11, RNF128, RNF182, RNF207, RNF34, RNF39, RNFT2, ROBO1, ROBO2, ROR2, RORC, RPS6KL1, RRAD, RS1, RTN1, RUFY3, RWDD1, RYR2, RYR3, S100A1, S100A11, S1PR3, SACK1D, SAMTOR, SAPCD2, SCD, SCG5, SCN10A, SCN11A, SCN2B, SCRN1, SCT, SCX, SDC1, SDC3, SDCBP2, SEC14L5, SELENOW, SEMA3E, SEMA4A, SEPTIN3, SERTAD4, SETD7, SEZ6L, SEZ6L2, SFMBT1, SFRP1, SFRP2, SFXN5, SGMS2, SGO1, SGSH, SGTB, SH2D3A, SH2D5, SH2D7, SH3GL3, SHANK2, SHC3, SHD, SHISA4, SHISAL1, SHISAL2A, SKIDA1, SLC12A2, SLC15A2, SLC16A5, SLC16A8, SLC1A1, SLC1A6, SLC22A16, SLC24A1, SLC25A33, SLC25A34, SLC29A4, SLC2A12, SLC2A5, SLC35F1, SLC35F5, SLC35G1, SLC37A4, SLC38A4, SLC44A3, SLC45A3, SLC68A1, SLC6A12, SLC6A13, SLC6A15, SLC7A1, SLC7A11, SLC7A3, SLC7A8, SLC9A2, SLIT1, SLIT3, SLITRK1, SLITRK3, SLITRK4, SMPD3, SMYD2, SNAP25, SNAP91, SNCAIP, SNPH, SNX10, SORCS2, SOSTDC1, SOWAHB, SPATC1L, SPATS1, SPHKAP, SPIC, SPINK5, SPINT1, SPOCK2, SPOCK3, SPOPL, SPRY3, SPSB4, SQLE, SREBF2, SSTR1, ST3GAL1, ST6GAL2, ST6GALNAC3, ST8SIA2, ST8SIA6, STARD5, STK32A, STK32B, STK32C, STK33, STK39, STMN1, STMN2, STRA6, STRADB, STRBP, STX1B, STYX, SULT4A1, SUSD1, SV2A, SYCP2, SYN2, SYN3, SYNPR, SYT1, SYT12, SYT13, SYT2, TAB2, TAC3, TACR1, TACSTD2, TAFA2, TAFA4, TAFA5, TAL2, TBX1, TBX5, TCF7L1, TDRKH, TEDC1, TEKT5, TENM2, TENT5B, TENT5C, TERT, TEX9, TFR2, TH, THEM5, THEM6, TIPARP, TLL1, TLL2, TM7SF2, TMEM108, TMEM117, TMEM132A, TMEM132C, TMEM132E, TMEM140, TMEM160, TMEM200C, TMEM201, TMEM220, TMEM242, TMEM255A, TMEM26, TMEM35A, TMEM54, TMEM59L, TMEM71, TMEM9, TMEM98, TNC, TNMD, TNNT2, TOP2A, TOX3, TP53I3, TPBG, TPD52L1, TRAF3IP2, TRDN, TRHDE, TRIM6, TRPC6, TRPM2, TSKU, TSTD1, TTC12, TTF2, TTLL7, TTLL8, TUBA1B, TUBB2B, TULP1, TUSC3, TXNIP, UBE2C, UBE2D1, UBE2T, UBR3, UBXN1, UBXN2A, UCMA, UHMK1, UHRF1, UNC119, UNC5C, UNC5CL, UNCX, UROC1, USH1C, USP47, USP54, VAPA, VASH2, VAT1L, VCAN, VCPIP1, VEPH1, VGLL3, VIM, VSNL1, VSTM2A, VSX1, VWA7, VWC2, VWCE, WDR43, WFDC2, WHRN, WIF1, WNT16, WNT3, WNT7B, WWC1, WWP1, XCR1, XK, XKR6, YPEL4, ZBTB18, ZBTB44, ZC2HC1B, ZC3H11D, ZDHHC14, ZDHHC9, ZFAND6, ZIC2, ZNF106, ZNF185, ZNF318, ZNF37A, ZNF396, ZNF639, ZNF648, ZNF804A, ZWINT, ZYG11B
